Paper: PMC4297749
Gene lists read by software from the paper's tables and supplementary files (Rummagene). Names were converted to human gene symbols, whatever the organism studied; row order is not kept.

Column: v1.xml-Table_I-Gene
Genes (5): CD8A, CD19, HMBS, CD4, CXCL10
